Source: Rummagene, which extracts columns of genes from supplementary tables. Genes are given as human symbols even where the study used another organism, and not in the table's order.

Genes (15): ARHGAP39, ARHGEF3, CELF4, DEFB132, EML6, GARIN2, MAP1A, MAST4, ME3, MYL9, PPP2R2C, SERPING1, SLC29A1, TBX1, UBR3
Column: AJHB-37-e70086.nxml-TABLE_8-Nearest_gene; AJHB-37-e70086-s001.docx-2-Gene

Genes (30): ANKMY1, ARHGAP39, BSG, CDK6, CIT, CPQ, DLGAP2, FARP2, GALNT18, GARIN2, GDF10, GNAT1, GRID1, KIF26B, LIPE, MST1R, PCNT, PI4KB, PPP1R12B, RANBP3, RCAN1, RFX1, ROBO1, SH3RF3, SMOC2, SOX15, STK32C, TRIM15, UBR3, ZNF536
Column: AJHB-37-e70086-s001.docx-0-Gene

Genes (15): CCR5, DEFB132, HIVEP3, IGF2BP3, KCNIP3, KCNIP4, KRTAP4-1, LIMS1, NLRP13, RABGEF1, SLC25A26, SSBP3, TECPR1, WNT10B, XRN2
Column: AJHB-37-e70086-s001.docx-1-Gene

Genes (8): ATXN1, BCL11B, C5orf47, DAPL1, IDNK, MICALL2, PLA2G3, STK32C
Column: AJHB-37-e70086-s001.docx-4-Nearest_Gene; AJHB-37-e70086-s001.docx-5-Nearest_Gene

Genes (13): CCR5, DEFB132, KIF26B, KRTAP4-1, LIMS1, NLRP13, RABGEF1, RCAN1, SMOC2, SSBP3, UBR3, XRN2, ZNF536
Column: AJHB-37-e70086-s002.xlsx-FT_37_Degrees_Celsius-NearestGene

Genes (29): ADAMTS10, ALDH1L1, ARRB1, ASCL3, BTG1, CAPG, CDK5RAP2, CDK6, CYSTM1, DERL1, DLGAP2, DSCAML1, EML6, EPAS1, EXD2, FAM110A, GPC6, ISM2, NFATC1, OSBPL3, PFKL, PPP1R12B, RFX1, RRAGC, SLC8A1, SPMAP2L, SS18, SUN2, TGIF2
Column: AJHB-37-e70086-s002.xlsx-ST_37_Degrees_Celsius-NearestGene

Genes (46): ANKMY1, ARHGAP39, ARHGEF16, ARHGEF3, BSG, CELF4, CPQ, GALNT18, GARIN2, GDF10, GNAT1, GYPC, HECW2, LIPE, LNPEP, MAP1A, MAST4, ME3, MST1R, MYL9, ODC1, PANX2, PCNT, PI4KB, PPP1R12B, PPP2R2C, RABGEF1, RANBP3, RASA3, RBFOX3, ROBO1, SERPING1, SH3RF3, SLC29A1, SOX15, SPATS2L, SRCIN1, TBX1, TCERG1L, TIAM2, TKTL1, TRIM15, UBE2D2, UBR3, WNT10B, ZC3H12D
Column: AJHB-37-e70086-s002.xlsx-TT_37_Degrees_Celsius-NearestGene

Genes (10): BSG, FARP2, HIVEP3, IGF2BP3, KCNIP3, KCNIP4, PPP1R12B, SLC25A26, TECPR1, WNT10B
Column: AJHB-37-e70086-s002.xlsx-FT_Continuous_Temperature-NearestGene

Genes (7): CDK6, CDKN2C, CIT, GSTO2, PI4KB, PPP1R12B, UPF1
Column: AJHB-37-e70086-s002.xlsx-ST_Continuous_Temperature-NearestGene

Genes (6): MEIS1, PPP1R12B, RANBP3, ROBO1, SLC25A26, WNT10B
Column: AJHB-37-e70086-s002.xlsx-TT_Continuous_Temperature-NearestGene

Genes (23): E2F2, EPHB2, GAL3ST4, GNL1, GRK5, ICOSLG, INTS9, LIFR, LYPD5, LYZL4, MSL2, MTMR6, NAGK, PCDH9, PLEKHB2, RRM2, SP140, SPNS3, TCERG1, TECTA, TIAM1, TRAF2, UBE2I
Column: AJHB-37-e70086-s002.xlsx-FT_30_Degrees_Celsius-NearestGene

Genes (17): ADORA2B, ANKRD13B, ARHGAP26, ATP6V1C2, BSG, CARS2, COL2A1, CSNK1G1, CTIF, LINGO1, LRRC38, MYO1C, NFATC4, PDCD6IP, PRR36, REEP2, ZBTB7C
Column: AJHB-37-e70086-s002.xlsx-FT_35_Degrees_Celsius-NearestGene

Genes (12): ALDH4A1, ARHGAP26, CNGB1, GARIN2, MYBPC1, NAALADL2, NDUFV1, RCAN1, RFTN1, SLC22A15, SSBP3, TOR1B
Column: AJHB-37-e70086-s002.xlsx-FT_36_5_Degrees_Celsius-NearestGene

Genes (312): AANAT, ABLIM2, ABR, ACACB, ADAM30, ADARB2, ADGRA1, ADGRB1, ADPRHL1, ADRB3, AIRE, AKAP6, AKR1B1, ALDH1L1, ANAPC2, ANK1, ANKMY1, ANKRD13A, ANKRD9, APCDD1L, ARHGAP22, ARHGAP39, ARHGEF10L, ARHGEF16, ARHGEF4, ARMC9, ASAP2, ASCL4, ASIC2, ATP2B2, ATXN1, ATXN10, BCAT2, BCL11B, BCL7C, BRSK2, BTBD17, BZW2, C10orf90, C1QTNF1, C22orf42, C5orf47, CABP1, CACHD1, CACNA1C, CARS2, CATSPER4, CBARP, CBS, CCER2, CCN4, CCNI2, CCNP, CDH17, CDH23, CDH8, CELF2, CELF3, CES1, CFAP77, CHD9, CHFR, CHST15, CIROZ, CIT, CLEC4G, CLMB, CNTN4, COL18A1, COL23A1, COL25A1, COL9A3, COLEC12, CPQ, CRCT1, CRYL1, CSPG5, CTXN3, CYP2D6, DAPL1, DHX16, DIPK1C, DIS3L2, DLGAP2, DLK2, DMRT1, DNASE1L2, DNER, DOCK5, DST, EBF3, EEF1A2, EFEMP2, ELOVL5, EML5, ENOX1, ENTHD1, EPB42, ESM1, EXOC2, EXOSC10, FAM187B, FAM20C, FAM241A, FARP2, FBXW10B, FCGBP, FHIT, FHL2, FOXN3, FRMD6, FRMPD2, GALNT18, GARIN2, GDF10, GHR, GLB1L2, GMDS, GNAT1, GNPNAT1, GOLGA8B, GPR20, GPR25, GRB7, GRID1, GRIK4, GRIP1, GSTCD, GTF3C6, HHIP, HID1, HNRNPA0, ICE2, IDNK, IDO2, IL1R2, INPP5J, IQCE, ISLR, ITGA2B, JPH4, KCNAB2, KCNH2, KDM1B, KIAA2012, KIF6, KRAS, KRT6A, KRT86, LIMCH1, LIMS1, LIPC, LIPE, LMAN1L, LMNTD1, LPIN1, LRRN1, LSM14A, LYRM1, MAD1L1, MAN1C1, MAPK11, MAST4, MCF2, MEDAG, MEGF6, MICALL2, MLNR, MORN1, MRGBP, MSLN, MST1R, MTG2, MUC6, MYH7B, MYH9, MYO5A, MYOF, MYORG, MYRF, NACAD, NAIF1, NAV2, NCAM2, NFATC1, NFATC2, NKD2, NLGN2, NOTCH3, NOXO1, NRG2, NRP2, NRXN3, NT5C3A, NXNL1, OPRD1, OR2W1, PAOX, PCNT, PCSK2, PCSK9, PDE4A, PEBP4, PGAM2, PIGU, PKNOX2, PLA2G3, PLD1, PLK5, PLPPR1, PLXNC1, PNKD, PNMA8B, PNPLA1, POU2AF1, POU2F3, PPM1A, PPM1H, PPP1R12B, PRICKLE2, PRKDC, PRKN, PRMT2IP, PRSS12, PTPA, PTPRJ, PTPRK, PTPRN2, RALB, RANBP9, RBM24, RCAN1, RCSD1, RFX1, RFX8, RGS11, RIMS3, RIN1, ROBO2, ROPN1, RPH3A, RPS6KA2, RTBDN, S100A16, S100A7A, SEMA5A, SEMA6C, SERTAD2, SEZ6L, SH3RF3, SHROOM3, SLC11A1, SLC25A18, SLX4IP, SMARCD3, SMOC2, SMYD3, SOX15, SPATA20, SRD5A2, SRGAP3, ST6GALNAC3, ST8SIA6, STARD13, STAT2, STK32C, STMN3, STON2, SUB1, SUPT5H, SUZ12, SV2C, SYNE2, TDG, TEX29, TEX35, TGM2, TMEM242, TNK2, TNRC6C, TNXB, TRAM1L1, TRAPPC6A, TREX1, TRIM15, TRIM2, TRIM59, TRIM60, TRIM7, TRIM71, TRIM72, TRPM5, TRPV6, TULP4, UBR3, ULK2, UNC79, VSX2, WDR33, WDR59, WDR70, WDR88, WNT11, WNT5B, ZBTB40, ZC3H12C, ZC3H8, ZHX2, ZKSCAN7, ZNF335, ZNF536, ZNF814
Column: AJHB-37-e70086-s002.xlsx-Subregion_Full_Data_Annotations-Nearest_Gene

Paper: PMC12223481
